Paper: PMC4887885
Gene lists read by software from the paper's tables and supplementary files (Rummagene). Names were converted to human gene symbols, whatever the organism studied; row order is not kept.

Column: srep26526.nxml--Gene_name
Caption: 26 selected SNPs could significantly regulate the expression of 15 genes as described in **Table 5**  10 SNPs and gene expression in peripheral blood samplesAKT1XPCIGFBP3TTLL3SIVA1TMEM43CAMK1,OGG1PLAURERCC1PHLDB3BRPF1CYB5D1KLC3CRELD1PAPSS2
Genes (18): CDKN1A CLPTM1L ERCC1 IGFBP3 MDM2 OGG1 PCNA PIK3CG PLAUR PRKDC PTEN RRM1 TERT TP53 TP63 TP73 XPC XRCC1

Column: srep26526.nxml--Gene
Genes (14): AKT1 BRPF1 CRELD1 CYB5D1 ERCC1 IGFBP3 KLC3 PAPSS2 PHLDB3 PLAUR SIVA1 TMEM43 TTLL3 XPC
